Paper: PMC5762897 (part 1 of 2)
Gene lists read by software from the paper's tables and supplementary files (Rummagene). Names were converted to human gene symbols, whatever the organism studied; row order is not kept.

Column: 41598_2017_18610_MOESM5_ESM.xlsx-MDA-MB-231_versus_SUM159-SUM159_Migratory_Up-Regulated
Caption: gene expression between migratory and non-migratory breast cancer cells, we performed transcriptome analysis for SUM**1**  Supplementary Dataset 1
Genes (682): ZDHHC9 KLF9 AMZ1 ADAMTS6 PTGS1 TYRO3 FOXC2 MICAL2 KIF1B NT5DC2 CAPN2 SEMA3B FOXO1 FRMD3 SPSB1 ANKH RAP1A DUSP23 ARHGEF40 TGM2 IRS2 INSC TMEM164 NDRG1 COL4A1 RRP1B DDX60L PRKAR2A FAM222B LRRC8B CD151 ZNF365 PANX1 GCC1 CFAP58 ID1 PHLPP1 OTOGL SIK1 TRIO ZFP36L2 SNTA1 LIMK1 CHST11 OSBPL5 MYORG ATP8B1 FAM177A1 ITPR2 MYADM STK32A INSYN2B FKBP5 PRR11 ZMYND8 TSHZ1 FOXD1 FOXP4 FBN1 CDK14 ARMC8 SH2D2A GDPD5 PLPP4 SIPA1L1 VLDLR SLC35E4 GTF2IRD1 MARCKSL1 VAMP4 CEP128 TRHDE SACS MIOS NAV3 BIRC3 CYTH1 SUGCT ULK1 TCF4 LIMS1 ADAM19 SMURF2 AMOTL1 DACT1 RAPH1 CAMSAP1 ARHGEF10 EPG5 NCK2 DGKI EFNB2 PROSER2 SERPINE1 GADD45B PPP1R21 DMBT1 LRRC40 ST6GALNAC3 TAOK1 HIC1 MRPS31 ABLIM2 MT2A TBC1D2B TCL1A ARHGAP31 CMTM4 DMBX1 DOCK9 ATP11C MMP2 KLHL18 MFGE8 ENDOD1 LTBP1 GALNT10 CDK6 ATL3 NRP2 ROS1 TSC22D3 AGO4 ADAMTS9 MAP3K7CL STEAP3 FRA10AC1 S100A16 EFR3A ADGRG6 KLHL26 SULT1E1 DKK1 MYOM3 IKZF5 TRAK2 WBP1L ZNF845 ATP13A2 POLRMT HAUS2 SLC35G1 DPP9 KDM7A ARHGAP22 CCDC6 SAMTOR HOMER1 ID3 YPEL2 SHROOM2 LDLRAD3 AGPAT1 ARHGEF28 MANBA GRB10 TNS1 TAGLN PDCD4 RSPRY1 CSPG4 COL4A2 TGFBI KRT7 RELN SLC35C1 NEIL2 FOXP1 SMAD9 NCKAP1 ZFHX3 HHAT JADE2 KIAA1549L FLVCR2 PBX3 SPDL1 PELI1 SCN9A STK16 VPS50 KLF10 PACS1 HCLS1 POP1 TSHZ3 CHST3 LAMC2 ACOX3 MRE11 MFAP3L PAPPA2 CRTC1 TTLL11 POSTN SLC25A37 MRTFA YLPM1 POLR3A PTPRK HOOK3 HECW2 AKAP12 EDN2 SKIL OLAH TRNP1 LRRFIP1 PMEPA1 PFKP IGF2BP2 KCNG1 FANCM USP24 SPRY4 SYBU ATG4C SYT1 NUAK1 MCL1 RTN2 SIPA1L3 LAMB3 COPS8 TMEM87B CES1 ASL PPARD STK17B HSF2BP WNT7B ZNF81 TTL KLF7 KCTD16 PPM1H MAP2 PGM2L1 NAV2 PPARG INPP5A PAQR3 MAP3K2 EVL ATF7IP SPOCK1 FOXS1 DLGAP4 SLC41A1 SMIM3 CLN8 PPTC7 AMTN DCAF10 ANKLE2 OLFM2 ABAT LRRC8C TMBIM1 PODXL DGCR8 HTRA1 TIPARP SPHK1 NDST1 STK32C IMPDH1 XYLT1 FERMT2 RASL11B PGBD1 GNPNAT1 RAB11FIP2 BTBD7 RGS2 DLC1 MYO10 RPGR SNAI2 HERC3 ABI3BP CEP83 PLEKHA1 ZXDB NIPAL3 RAPGEF1 SGMS1 TOP2B FITM2 MYO1E MMGT1 SHOC2 CLPB USP26 KATNAL1 GARRE1 ZFP36 IL33R APOOL LMNTD1 CDH18 DNM3 GPR87 RASSF8 TRIM35 SHANK2 SNRNP48 C5AR2 SCRIB SLC35B2 DSG2 RASGRP1 GPAM NAV1 IGF1R MET TBC1D19 SRPX TUBA4A RAP1GAP RUMY2 ZNF799 ZNF106 ZNF766 FNDC4 MED15 CDK17 MYO9A HIPK2 XKRX PRSS3 CCSER2 GCNT1 GHRL DENND3 FZD8 GRPEL1 AGO1 ACTR3B HEATR3 HS3ST3B1 PAK1 CDH2 CERS6 UTP20 SLC45A3 CLDN14 TJP2 KANK1 WASF2 CCDC80 DHRS2 NPTX2 PIK3CA IL18R1 KIF26B PCNX1 BACE1 EPHB2 REPS2 ERVMER34-1 PHKA1 DBN1 CAMK1 PXN DCLRE1B SLC27A4 ANKRD50 PRDM1 NOVA2 CD163L1 POLM CCBE1 ITGA5 SRRD TACC1 BIN1 KIF3C SMC2 NFXL1 TUBA1A PIK3R1 ABHD2 C12orf75 DAAM1 STK38L SPRYD7 CDC42EP1 MIS18BP1 LHX1 BMP1 BCL3 CBLL1 CERK RNF2 CIT CNTNAP2 ELK3 HMGA1 TLE1 TPST1 AP1M2 EEIG2 COL4A4 ZHX3 MAGI3 SLC35F2 AMMECR1 MBOAT2 ADCY7 ST3GAL1 TNFRSF11A SLC30A4 DNER CADM3 SLC7A2 FLNB AGFG2 SLC26A2 MIGA1 BMAL1 FOXQ1 OSTF1 FAM117B RNF152 GFPT2 ZDHHC6 NFATC2 CASP6 APBB2 ZNF208 FSTL3 SBNO1 ARFGEF1 DNAJB2 FGD4 ABCA1 PSMD2 RAI14 C1orf21 MYO1D RALB POU3F3 GAN SLC30A3 PLEK2 ZNF501 CCDC112 CEP135 CSF1R YJU2B ST3GAL4 SCLT1 DUSP7 BCL6 SLC19A2 SPOCD1 PITRM1 HECA ADAMTS7 B3GNT5 DLX2 FOXC1 RAD18 NUP205 TSPAN14 STX17 CRISPLD2 TUFT1 CCN4 AHNAK2 ZPR1 SLC29A1 SON PHLDB1 MMD DSP GAL DNAJB5 POPDC3 HAPSTR1 CALD1 HIBADH SYNPO SNAI1 CAMK2N1 NREP CDK9 DIXDC1 USP31 LMCD1 SOX4 ITGAV CLTCL1 TCAF2 PTGR3 PDLIM7 BMPR2 IMPACT F3 HS3ST3A1 PARP2 STON2 PLCE1 ABTB2 ITGB1 CDYL2 KNL1 ALG10B AFAP1L1 PLEC PCDH1 EMP2 ADAM12 ZNF281 KLF13 NADK2 HHIP SMAD7 SYT7 SESTD1 SORBS2 NT5E SH3KBP1 SRGAP1 PTPRF ZYG11B MGLL NSRP1 WNT9A LHFPL2 HIP1 TBX3 LPXN CYP20A1 NCF2 ABLIM3 KIFAP3 APPL2 DUSP1 SNX13 DOCK5 CTTNBP2 CTNNBIP1 EN2 TMEM237 APCDD1L C11orf24 ROCK1 TBL1XR1 LPP SMIM29 UHRF2 COL5A1 VTI1A FOXN3 GALNT15 ENKUR SLC9A1 CLASP1 MMP13 DUSP18 LFNG LPCAT2 ADAMTS16 OSBPL10 FHL3 FRMD6 UBE4B ZC2HC1A NFIA TCHP ZNF704 NEBL RCOR3 GADD45A LIPG ITGB3 ITPRIP QSOX1 BHLHE40 ZNF583 HOMER2 TBX18 CDR2L TMED8 NEDD9 TMEM59L ITSN2 TRMT1L ARL6 RWDD1 KIF15 SPRING1 SCG5 CCN2 ALKBH8 JUNB ALCAM KLF6 KIF21A ABR MPRIP EDN1 BMF RNF150 CNOT6 EZR ZNF480 PDLIM4 STX1A PDGFB COL8A1 TANC2 YIPF5 CMTM3 VGLL3 ACKR3 MYL2 SERPINB5 PPP2R3A RAB3B ARL13B SELENOW IVNS1ABP TRMT10A ATOX1 SPATS2L NRP1 PPP1R13L DVL1 SERPINE2 FURIN UBASH3B FGF2 SLC46A3 ARHGAP21 THBS1 PDPN NEMP2 CSRNP1 STARD13 SEMA7A CEP170 NCS1 BPGM PER1 KLF2 NOTCH2 WNT5B UBAP2 NAGS HIP1R TTPAL ITGB5 TPM1 ZBTB25 SIRPA E2F7 TIPE3 PRR5L LRRC8A MTSS1 AREL1 DCN CIMIP2B TLN2 STYX TNFAIP6 LOX FBLN5 TMTC1 LTBP2 FBXL13 ESAM HMGXB3 TCP11L1 NOL10 KPNA3 AOX1 NCOR2 HES7

Column: 41598_2017_18610_MOESM5_ESM.xlsx-MDA-MB-231_versus_SUM159-SUM159_Migratory_Down-Regulated
Caption: gene expression between migratory and non-migratory breast cancer cells, we performed transcriptome analysis for SUM**1**  Supplementary Dataset 1
Genes (805): PPM1M MCOLN2 FAM111A RND3 HPSE COL6A1 TEX30 C20orf96 NR2F2 GBP4 C1S DAB2 TIMP3 HSPA4L SRPX2 NOXA1 CELSR2 CDC42EP3 FAH HGF TP53 TENT5A SH2B2 SLC8A1 RAB3D TRIM22 FAT4 MAP3K8 SEMA3F TLR7 IL1A IFITM3 PHF21B TBC1D32 PARP14 KIFC2 TFPI2 ISG15 PTGS2 RAB26 OLR1 ARHGAP6 FUCA1 SHFL FGFBP1 ALDH5A1 HMGB3 CFH ITGB2 CFAP251 PRXL2A LIF LRRC7 KIF27 CA11 CTSO SNAP25 EYA1 IFIT3 TP63 CASP1 RCOR2 RHEBL1 GKAP1 CLEC2D MX2 TRIM56 SPTLC3 CLEC1A HDAC10 MAGEA1 LYSMD2 PRSS23 ACCS ZC3H12A ZNF354C ZHX2 GALC TGFBR3 DDAH1 SORCS2 CYB561A3 NUDT14 PDE7B SPTSSA COL5A3 P2RX6 PLEKHA4 SGSM2 EBF4 NLRC5 TGFA CORO2A TMEM67 KCNE4 PLEKHA6 TSKU LYPD3 DDR2 STING1 L1CAM ICAM1 NABP1 CYTIP ANKRD54 SH3RF2 TNFRSF19 TNFAIP2 SPRED3 LAMA3 BACE2 ERG CXCL3 DIS3L SEC31B COL5A2 RSAD2 PHKA2 RHD PDP1 CDKN1B METTL27 ITGA7 NNMT PTGER4 STX18 GPR37 ADD3 PPARGC1A AKR1C3 TPBG MPZL2 BTG3 TMEM156 SCNN1D A4GALT ZBTB12 CXCL2 SPRY2 TLR3 RUNX1T1 ZP3 NRG2 USP43 PLAC8 TTLL7 RASSF5 HYCC1 EPAS1 FGF5 PTPRC PRKCE P2RX4 S1PR2 ZNF813 RGS20 ADGRL2 LRRC23 RNF43 APOL3 PLCG2 ERBB3 ZNRF2 SMAD2 KIAA1217 BHLHE41 ZNF77 ACBD7 CYP2D7 POU2F2 NAT1 UBB ARTN GLRX LEFTY1 SLPI ACADVL PLEKHF1 KCNAB2 ABLIM1 AHR AIPL1 DKC1 TRIM16 OAS3 PGF TMEM178B COL21A1 CASD1 RGS14 IL6 GNAO1 GSTM4 IFTAP NUDT7 IRF2 CARD16 SOCS3 CPE SNX18 NMI ZNF467 PER3 MLXIPL B2M PECAM1 SHISA4 WWTR1 TNFRSF11B CXCL8 F2RL2 AKR1C2 CUEDC1 TGIF1 FTL LIN52 SORL1 NTN1 ARSL MSX2 SACK1H MUC1 SLC25A34 SIPA1L2 CHADL GTF2F2 PLPP3 RNASET2 BCAM SCARA5 NTNG2 KRTAP20-4 BTG2 IFNGR1 DIO2 PLSCR1 DECR1 PARD6B PARD3B NSMF MKX CYRIA CEMIP STAT2 IFI30 PPP1R9A BMP2 ARAF SOD2 NGFR ZNF425 GJC2 GUCY1A2 JUND PISD CFAP300 DTX3 ZMAT4 CLGN BLVRB PLEKHH3 AGT CASP4 ABCC2 RABGGTB PDE4C TAPBPL NR6A1 SPIRE2 DBP FOXF1 SLC2A9 LRIG1 ARHGAP29 SAMD12 CMKLR1 POU5F1 ZNF613 DDR1 IFITM1 XIRP2 APOL1 TBX2 SOST ISCU SLC9A3 NTN4 TCIM MAP3K14 PECR SOX7 BTN2A2 PEG10 KHSRP SERPINA1 ISCA2 HS6ST1 PRICKLE3 BRSK1 NRN1 UXS1 IGFBP6 ATXN7L1 PIM1 PDZD2 ITGB8 IFI44 VEGFA TNFSF9 TRIM37 ABHD17C ASS1 TLE4 CDC42EP2 DUSP4 RBCK1 FCRLA APOC1 CD99L2 RAB27B P2RX7 RARRES2 PRAG1 PCSK9 ELP2 FOXO6 SEMA3A IL6ST PTN GYPC SEMA6A TMT1A CDH24 CSF1 TPCN1 ARHGAP25 C1R PLD1 CALB2 IFI44L PNMA2 STN1 NQO1 ABRACL GCHFR RGS16 IFI35 HCN4 MZF1 GXYLT2 PHLDA1 PTGES PPM1L ABCA9 GRHL1 KLHDC7B SECTM1 LHFPL6 N4BP3 SLIT2 GIMAP2 ECH1 LGR4 ZNF461 NCKAP5 OBSL1 SLC1A1 L3MBTL1 CCDC102B KLHDC8B WNT5A MITF KATNB1 CDK15 BTN3A1 RPP25L GRAMD2B SNX10 CDH3 LZTFL1 EXD3 LRATD2 TEC SLC39A8 COX6B2 IL24 PKP3 FJX1 ERMP1 NFE2L3 NOTCH1 EDIL3 KCND1 PTPRG TLE2 CTSS RAP2B OASL GAS7 GPR108 HSF2 CDC42EP5 SCP2 DLX1 CABLES1 AOPEP ADAMTS1 CTSC STX3 CDK18 SEMA3C CHPF GAMT CLSTN3 MAFF PPP1R12B BAHCC1 RGL1 NRCAM ANXA1 TMEM40 NHS ARNT2 STAMBPL1 RAB27A LAMA2 CRISPLD1 PCDH18 TFAP2C CYTL1 CTIF IFIT2 OLFML2A SH3YL1 CUTA MPP7 PCSK1 EPHX4 ADAM8 CNRIP1 SSC4D MSC ASIC1 CTDSPL ECM1 CDH8 C2CD4C STC1 GPRC5B ZNF251 BDNF MISO1 BST2 CHST7 SPATA13 CSRNP2 ARHGAP27 TGFBR2 UBA7 GDF15 PARP10 SMTNL1 SGCE PRKG1 ZNF484 DHX58 SAMD9 SEC11C C7orf25 LYPD6B SYT17 FAS BTN3A2 CD24 HCK HSPB6 VWA5A PDE1C PSRC1 SMOC1 AKR1C1 RCN1 PMAIP1 GGT5 SEMA6D VSIR SYTL2 SOD3 TMEM158 CPNE4 LRRC37B IFIT1 TMEM198 SHISA2 PLAC1 PTX3 FAM89A NYAP2 LGALS3BP VMAC MSX1 IGFBP2 SRD5A3 CEBPD FZD4 IFT81 CXXC5 STX1B E2F2 CPZ ANXA3 CYP1A1 TCEA2 HES1 MAPK10 FER1L6 ORAI3 KRTAP5-1 NOTCH3 SYTL1 GCSAML TMEM205 ARHGAP28 RGS9 ALDH3A2 ZSCAN31 NMT2 PTPRU TMSB4X CELSR3 NPAS2 S100A9 PSME1 DNAJB9 IL1R1 TMEM229B RIMS3 CX3CL1 EFNA1 F11R TUB BCAN KSR1 RAB9A IGSF8 TFPI ZFPM2 IRF1 FZD9 ADAP1 ABCG2 LY6E HS6ST3 SPINK4 TRIM2 CD47 IL11 FAM174A WNT6 EREG KRT86 BKGD TRIB2 SAMD9L C3 EFNB1 APBA2 CKB PPP1R3C TMEM119 DLL1 DRAM1 NDUFB1 CDH15 CACNG8 CDK20 SOX9 GTF2H2 MAN2B2 PLSCR4 UBE2L6 NEDD4L TENT5C ANGPT1 KYNU MCTP2 DTNA ANTXR2 COQ10A HOOK2 DPYD NXN CHEK2 FCMR DKK3 CYB5A CCL5 TXNRD1 SELENBP1 APOBEC3D NPTX1 ZNF649 AFAP1 GBP2 EHF TCEAL9 PCDH7 IMPA2 CXADR GGT7 TNFRSF1B RHOBTB3 SRGN NUCB2 FGF21 GPR153 AVPI1 TNNT1 UGCG KITLG CCDC22 PDE4D TENM2 SEMA6B ZNF557 SERTAD4 CAVIN2 PAG1 LPAR1 GAS1 SLC7A7 G6PD DUSP6 ARHGEF4 CLDN4 CPT1A TNFRSF9 ADA2 GABRE VSNL1 CLDN1 KCTD12 PKDCC TCN2 HES4 EDNRA EXT1 ABCA7 ADCY9 RRAD RIPOR3 TRAFD1 IDUA SNCA HEXIM1 PKD2 LPL IFI6 CD55 MEGF6 GPRC5A PGGHG GPX4 ADGRE2 SGSH CARHSP1 TM4SF1 CADM1 MSTN IER5L ENO2 MAP7 CRACR2B DENND5B LOXL1 DNAAF19 CLU ZC3HAV1 NCOA7 NR4A2 FIMP1 SLC9A9 KMT5C ZNF506 TSPYL2 AMBP ADGRB2 VIPR1 RUBCN IGFBP3 NR3C2 KAZN EGFLAM GMPR SOX13 NTPCR HOXB7 RALGPS2 GPRC5C KCNIP2 AIM2 PTGFR PIK3R3 AIG1 SBSPON TRANK1 ENPP2 COL4A5 RGS3 PLAU IRS1 LSR NUP210 AQP3 VCAM1 RNF170 RNF145 ATF3 FNBP1 REXO1 SNTB1 GRK5 TENM1 IDO1 ARIH1 FHIP2B RTP4 CH25H KRT18 PLXND1 SERPINF1 NPL SYNGAP1 PLOD2 EBF1 GNG11 CNTNAP4 IL6R PLLP TGFB2 HSCB LZTS1 GALT WNT10A ITPR1 ACSL5 UST RBBP8 ICOSLG LRP1 ARSD TSPAN11 SPRY1 H2AC6 LAYN RGS18 TAFA2 LHPP COL4A6 APOE PDE4B SESN1 RHPN1 S100A8 PSTPIP2 LAMA5 CD70 CLIP4 IL1B ARHGEF16 PPFIBP2 ATOH8 PLK2 PRCP COL3A1 CREG1 PLAAT3 C17orf58 F2R EPSTI1 COL12A1 KRT5 SCG2 TRIML2 CLCA2 IKBKE REPIN1 GFRA1 TMEM130 PAMR1 GPR65 CITED2 FIBIN ARL4C GPX3 DKKL1 ACBD4 ADORA2B RBM38 MAP3K5 SLC27A1 SERPINB1 ISG20 THBS2 TNFRSF14

Column: 41598_2017_18610_MOESM5_ESM.xlsx-MDA-MB-231_versus_SUM159-MDA-MB-231_Migratory_Up-Regulated
Caption: gene expression between migratory and non-migratory breast cancer cells, we performed transcriptome analysis for SUM**1**  Supplementary Dataset 1
Genes (1245): DCXR TIMM8A MBLAC1 INTS13 EBP NOL7 SDHA GLO1 DNMT1 MRPS12 PPARGC1B GPR3 LSM3 XRCC2 CKS2 THBS1 NOPCHAP1 NEIL2 CHID1 MRPS15 ORC5 TUBG1 DNAJA3 PHB1 RBMX2 AFAP1L2 PRKDC PODXL2 TCP1 FRG1 PDE12 ING1 BRIX1 RPL34 DIS3L UQCRB PKMYT1 SCARB1 UBTF PXMP2 MKI67 GINS2 SDF2L1 NUP107 SLIRP BLMH CENPI KCTD12 TCF3 HASPIN NAA10 MNX1 RBFA ATP5PB MRPL1 PAK1IP1 HNRNPA1 CHLSN MRTO4 CCDC15 PELP1 VDAC1 SMS GALNT10 TOP1 CIP2A DDN CAPN15 NDC1 CDK1 SSBP1 CENPN TM4SF18 MRPL36 PARK7 CCNF TBX1 TOMM22 NUDCD2 ATG3 SRSF3 NSRP1 FABP5 CDCA8 SMCO4 GTF2H5 COL4A2 KNSTRN GCFC2 RANBP1 MRPL21 SPR SEPHS1 H1-2 NDUFB4 EHMT2 TUBB3 UBAP2 KIF4A GPRIN1 RRP8 SLITRK5 SKP2 NLE1 ATP5F1B DEPDC1 UQCRQ TPX2 RPL7L1 UQCC5 IGFBPL1 GEMIN2 NT5DC2 TGM2 TTF2 CCT2 FLVCR1 DHODH TSR1 TOR3A MCM3 IGSF9 PARP1 EFEMP1 ALDH18A1 KIF23 TK1 INCENP POP7 RAPGEF5 C1QBP RPSA2 CHEK2 CCT3 TRIM28 PRPF8 TSR2 KANSL2 HMGB1 POLA2 POLR3K MAP6D1 RRP1 RABEPK MRPL23 RTTN NAA16 PDCD2L TBC1D31 ERH SRSF7 PTGER4 TIMM21 NEU3 UBA52 EFNB2 C19orf53 CA2 SMC2 CCDC124 TPI1 POLE3 MLLT11 SLF1 HNRNPA3 SRRM1 ANP32E PUM3 COPS6 SSB HCFC2 ANKRD54 FKBP4 CDC42EP3 BEX3 ATP23 NAA38 MT2A NPM1 VOPP1 CCDC186 CTNNAL1 FARSA CAPZB PDCD5 TSLIG3B TTK AMD1 AHSA1 SFXN2 PGAM5 COA4 UBE2V2 NSDHL TRAP1 ANGPTL4 NDUFS5 NUP188 IFI30 CHCHD1 RRM2 TRIR OTX1 CD320 AURKA SAFB2 UTP15 ANLN CCNA2 RSL1D1 CCDC138 EEF1B2 TAP2 COPRS EPB41L4B ARRB2 CFDP1 LAGE3 HSPA14 SLC25A12 NUDT8 MRPS17 GTF3C6 CCDC80 BARD1 FAM111B HMGB2 UBR7 RCN2 SYNCRIP SERBP1 GAS2L1 SHROOM2 NUDT15 RPL11 RIMS2 CHAF1B NDUFAF8 FH DUSP7 DUT CEP15 POFUT1 HSPA4L PSMB3 DNAAF10 BIRC5 MCM7 ELP6 YEATS4 HRAS BZW2 FKBP5 SDHAF3 ESD RUVBL2 PDXP NCAPH PAXX RPA3 HDGF CNN3 MSH2 EBNA1BP2 NDUFB2 TBCA FSTL3 ATP5IF1 UMPS TFAM CEP78 FASTKD3 METAP2 ABCE1 SUSD5 NEURL1B KARS1 EPOP PSMA7 HSPA4 DMBT1 TUBA4A C1orf53 CDCA3 TFAP4 CSRP2 PPAT ATP5MC1 PLEKHJ1 HMGB3 XTBD1 DRAP1 DHX57 TMEM238 KNL1 UBE2C PABPC4 TRA2B FERMT1 CYCS TMEM64 MYBBP1A CROT NDUFV3 MRPL24 DBI TRAPPC14 NCAPG CMSS1 LDHA HSPD1 CA12 SART1 GTF2A2 HAUS1 LACTB2 UBE2N USP13 CHORDC1 NFIC UQCR10 CIAO2A SPDL1 ISOC1 TNS2 COX7C HNRNPM LPAR1 PBK KIF22 RPS19BP1 ATG4C MRPL32 TEX30 TUBA1C GLRX5 HNRNPU PLEKHA7 BDH1 UQCRH TMEM11 ALYREF EXO1 SUV39H1 UTP4 COXFA4L3 MMD CCNB2 HTATSF1 EIF3K OPA1 PRPS2 RPL22 ATPAF1 RPS25 RPS29 CDK2 GSTP1 ZMYND19 GGCT MRPL3 RFC2 GPX1 PGAM1 MRPL19 SLC37A4 HSF2BP POLR2E KIF20A KRT7 PRR11 NKX2-5 SSBP4 CPED1 CLSPN PRKX TDP1 EBPL SPRYD7 RPIA POU2F1 PARPBP FEN1 TMEM109 SAMM50 CDC45 AHCY UQCRFS1 PIM2 HSP90AA1 SERTAD4 SUPT16H POLR2F H2AZ1 UTP6 TEDC2 PSMC4 TELO2 NDUFAB1 GALNT18 TBCCD1 ENTR1 EDN1 NUCKS1 PPME1 GSTA4 FARSB TRIP13 TGFBI KIAA1586 SET CEP128 MRPS23 NUFIP1 MRPL35 SLC35G1 ISCA2 XRCC5 HSF2 PRADC1 RPL35A MACROH2A1 H2AX DMC1 RRP1B PHF5A CENPM STIP1 MKKS UBL5 MCM5 BRMS1L MRPL14 TSEN54 TMA7 SNRPG SKA2 RPA1 ZWINT TUBA1B PUDP THOP1 GCSH RPS23 MRPL22 RBM17 TBCD KRI1 HNRNPA2B1 MARCKSL1 DLGAP5 KDM1A ARHGAP11A FAM162A CCDC137 QDPR GAMT SUCLG1 SUMO2 TMEM97 MRPL41 TOMM7 KRT80 INTS10 TENT5B DTYMK MIX23 SLBP TRAIP EVA1C PSMD1 DDX1 ROR1 SAAL1 ESCO2 CYB5A EED NCBP1 WDR76 ACTB NMU U2SURP CENPF E2F1 PA2G4 TMEM160 WDHD1 RPL38 RACGAP1 SRSF2 BOP1 NDUFS6 RADX MT1X MRPL34 TMEM201 PTDSS1 CCDC51 SNRPB H3-3A RXYLT1 CDCA7 AKAP12 NRM ANTXR1 GEMIN5 ADISSP NCAPH2 PIF1 TARDBP ELAVL1 ATP5MC3 ZC3H15 DLD TFCP2 TIMM29 NOL6 EIF5A RUMY2 COX4I1 RFC3 CSE1L SH3BP1 PMEPA1 ECHDC3 LSM10 GTF3A PPP1R14B CBY1 H2AC17 ZIC2 CSTF2 MCM6 NOL11 NDUFA6 BRCA1 LRP4 RPL30 MYPN CFAP298 CFAP45 SMARCA5 MCM4 RPS21 RPS6KA1 KIFC1 HNRNPL CCNE1 HSPA2 RRM1 NICOL1 ABCB7 STXBP4 ATP5PD PPP1CC IFFO2 CDC25A UTP20 HPF1 RRS1 BAG2 CTPS1 ANP32A HNRNPD LIMS1 PARP2 LEF1 SMARCB1 ORC6 UBE2T UHRF1 KIF11 ST3GAL4 NPM3 DHX9 TPM1 MAD2L1 BYSL ERCC6L UCP2 APOO NRGN GRB14 SPC25 HNRNPUL1 RBM28 CEP131 IRS1 WDR62 PPP6C SELENON PRPF19 ADD2 GEMIN6 CAVIN2 TSEN2 ACTL6A REXO1 PAXIP1 EXOSC7 PSMD11 SOD1 MRPL30 CDCA5 DNA2 TXNDC17 HELLS MRPL51 CPOX PTN AATF HSP90AB1 TOMM40L OTULINL KPNA3 MRPS9 TMPO RPS19 MCM2 SUMO3 BUD23 POLR2D SAPCD2 COX6B1 CTDSPL ZBTB2 HSD17B10 URB2 GMPS TRAPPC2L SIVA1 VDAC3 FIRRM STRBP COX5B CLNS1A TRIM24 MYH10 RPS5 FJX1 ABHD10 ITPKA YBX1 DEPDC1B HADH DSEL NDUFB9 TFRC SERPINE1 VDR SELENOT RPL27 RPL32 GHRL MRPL16 MRPL2 GTSE1 MRPL11 CNN2 RBIS NOP16 PUS7 RPLP2 LETM1 CYB5R5 SLC25A10 NDUFA8 PEBP1 ATAD3A DDT MPC1 TAF9B RIDA POLD2 FASN ABCB10 PRMT3 CDC20 LRIG3 LSM6 ZNF618 ALKBH2 NAT10 MRPL48 ZNF488 NUP205 BMP4 HJURP TCF19 TMEM126B POLR1H TAF5L PIN1 WDR74 SNRNP25 PRSS12 SRSF9 PROSER2 CBX1 DHX30 POLR1A GNPNAT1 IPO4 CHTF18 GTF3C1 IGFBP4 ALG6 ILF3 PDHA1 COX8A NUSAP1 SAMHD1 POLE2 PSMG3 RPL36 GPATCH4 GSTCD ENOX1 IMP3 GINS1 COX7B LIG1 NRARP WBP11 MTFP1 PHB2 RGS2 PLAC8 NCAPD3 BLM ONECUT2 SNRPD3 HNRNPH3 CHCHD10 ATP5MC2 ADAM19 PRIM1 MRPL18 NUDT6 CDKN2C STEAP3 CHRNA5 TNS4 TXNL4A NOC4L CEP43 ASRGL1 EXOSC3 SRSF4 UCK2 POLR2L RPS28 ATP5PF SFXN4 SKIC8 CDCA2 NOL12 PHACTR3 SETMAR TIMM8B KIF18B DSN1 KAT2A ALDH7A1 TIMM13 COQ5 C9orf40 SNRPE CENPU NUDT16L1 CENPA NASP CCT5 SGO2 WNT10B PWP2 ELAC2 THOC7 ATP8B1 DKC1 KPNA2 SSRP1 CCND3 PPDPF UQCC3 SLC25A4 TROAP NOC2L TERT DOCK3 TCHP TRABD2A RBBP8 SLC25A17 NUP160 STARD7 RNASEH2A WDR5 KLHL18 JPH1 NOP2 SNRPC NDC80 FBXO45 ASF1B FBXO5 CTSC NOL10 ARHGEF26 NUDC GRK6 ALDH1B1 ARMC6 NUP155 MRPL4 MTHFD1 SAP30 CDT1 PSMC3 GLRX2 MIF DDX18 TIMM50 KPNB1 ABCD3 LSM2 DCTPP1 PAICS KIF2C MTLN PSMG1 PRPF38A HNRNPAB PSMA2 RABL6 NOB1 MAGOH CCT7 SPC24 HMGN1 SAE1 RPL26 NRF1 TUBB PDLIM3 POLA1 POLR1B SNRPD1 RPS26 RAD51B EXOSC2 SUGT1 NADK2 LAS1L POLE CHCHD7 ITGB1BP2 TSLIG3A RFWD3 PRKAR2A NHP2 SLC38A4 LYAR POLR3G FUS FOXN3 ETFB SLC25A11 NUP93 LDHB DDX54 NIFK ILF2 ZFP36L2 MRM2 POP1 POLR1E FBL DPF1 ADA SAFB GNL3 TACC3 C18orf54 PRMT7 DDX46 COXFA4 TUBB4B WDR3 RPL37 EIF4A3 EIF5B PHLDB1 DCPS THEM6 SACK1D MT1E ITGBL1 RPSA NIP7 LAPTM4B FGFR4 POLR3F PSMD13 EIF3I NME4 ANP32B RILPL2 RRP9 MRPL39 DBF4 JPT1 TDRD3 PRDX1 RRP7A NUAK1 NDUFB5 LAP3 IMP4 CBX2 SNRPD2 STK31 PTGES3 SNRPF AFG2A LARS2 ESPL1 PSMA3 C4orf46 TFDP1 MYBL2 BRIP1 PRDX3 MSH6 MOCS2 NAA40 THUMPD2 RPS15 DDX24 CENPV ATOX1 NCAPD2 SLC25A33 NF2 RPP40 MCIDAS TOP2A BUD13 ENOSF1 DNAJA1 SDHB APRT U2AF2 MRS2 EFHD2 LTV1 NRBP2 GEMIN4 RPL5 PTMA SLC25A19 FOXM1 NSUN2 MCM10 PRC1 ATAD5 PPP5C LRRN4 GRPEL1 UNG FAT4 BANF1 LSM7 NAA15 UTP23 VRK1 PCNA COQ3 C2orf69 PLK1 NUDT21 RIOK1 CRACR2A ACAT1 DCK TMED8 GLMN OXNAD1 PINX1 RPL24 MAZ GADD45B RPS7 PPA1 CALM3 RPL35 TOMM40 CCDC34 ICMT BCL2L11 SNRPB2 SIX1 CGN GAR1 GMNN SPAG5 NDUFS7 LMNB1 MRPL50 NRK STMN1 EFTUD2 ZNF106 SLC25A5 LMNB2 MRPL20 MDH2 PTBP1 TMEM161A MTERF3 KHSRP ATAD2 ENY2 RAD54L C12orf43 TYSND1 GINS3 RAD51AP1 POU3F2 RPL14 TCOF1 RPA2 MTCH2 ATP5MJ NOLC1 EIF3J RPS15A PHF10 LRRK1 UQCRC2 TNS1 DSCC1 UBE2S RPL23 GBP1 SLC29A1 SHCBP1 MLLT3 OSGEPL1 CCN1 BUB1 GAS6 ME2 PFAS MYLIP MTERF2 CCBE1 MGAT5B PLK4 GINS4 PROCR PRELID1 ZNF608 PBDC1 EZH2 SDHD NUCLEOLIN BOLA3 BICC1 RPS2 SMC4 APLN HPRT1 SORD ZNF367 UROS CHAF1A MRPS27 CDCA4 TAF15 SVIP CCDC86 MPHOSPH10 PER1 PRPF4 SLC19A3 PCLAF DLAT NCAPG2 CHCHD4 DNAAF3 PTPRF SIGMAR1 TBC1D30 MALSU1 PIMREG SNRNP70 BMS1 LSM5 CCT6A TRIM59 RAD51C DNAJC8 CACYBP LSM4 POLD3 STK33 PARL LYSMD2 NUP37 COA7 PUF60 COPS9 PNPT1 PTTG1 POP5 PDCD7 RWDD1 POLD1 TMEM70 SNAI2 OXCT1 CETN3 TOMM5 RPL37A COX5A GPI TIMCC NRP2 HMGN5 TCFL5 CYC1 MND1 GTF2E2 ZBTB18 CENPW HYAL2 TSHZ1 PARN MAK16 APEX1 FANCE EID2 SPARC EIF1AX ADAT2 CCT8 HIBCH BCCIP ARPC5L CCNB1 THYN1 CTNNBL1 RPUSD4 TRMT10C PPID RUVBL1 LAMB3 ATP5F1A PSMA4 HMGN3 RRP36 PSRC1 EIF4H FAU RASL11A HNRNPR NDUFA12 SGO1 E2F2 TUFM WDR12 COX17 TMEM177 MCM8 TARS3 VKORC1L1 MPP2 HAUS8 ERCC2 SF3A3 TEDC1 PSMD3 PRPS1 ELFN2 SDC1 GTF2I ACACA TTLL12 RPL21 CDKN3 ROMO1 MRM1 DPH7 DAW1 PSMD12 NANP TYMS U2AF1 TRIAP1 FAM81A SLC7A2 NEIL3 B4GALNT4 NDUFB3 ORC1 GOT2 PEX3 GJA1 PUS1 CCDC43 SNRPA1 LLPH EIF3B MMS22L CLUH COL4A1 NFATC3 EIF2B3 SRM NAXE SARNP PRKAR2B CCDC134 S1PR5 XRCC6 NOP58 AURKAIP1 RPS24 NFU1 NFIA PRXL2B MTSS2 PPIH GFM1 SKA3 SHMT1 E2F8 DHX37 SPINDOC CARD10 AURKB FANCG PTGES2 UQCR11
